Paper: PMC10884180
Source: Rummagene, which extracts columns of genes from supplementary tables. Genes are given as human symbols even where the study used another organism, and not in the table's order.

Column: 335_2023_Article_10024.nxml-Table_2-Gene
Genes (51): COL17A1, COBLL1, C17orf58, COL4A6, ATF3, AIF1L, LMNA, FOSB, TSLP, MYH1, ASS1, DUSP10, VWF, MOSPD2, CRIP1, EREG, ZNF571, LAMC2, DNAH2, PRSS22, IL1R2, ADGRG2, TNFSF4, NPPC, SCN1A, ALDH1A2, MLXIPL, PDLIM1, NPTX1, SERPINE1, ADAMTS6, NTS, ADAMTS19, BAG4, RBM45, GALNT10, PTPRD, GPRC5A, TPPP3, MXI1, PDZRN4, CNTN3, RDH10, MAOA, KLK4, COL18A1, AKNAD1, SSUH2, XPC, CYP21A2, BMPER
